Paper: PMC12695654
Source: Rummagene, which extracts columns of genes from supplementary tables. Genes are given as human symbols even where the study used another organism, and not in the table's order.

Column: 41588_2025_2405_MOESM1_ESM.pdf-1-MPL
Genes (8): ASXL1 BCOR DNMT3A JAK2 PPM1D SF3B1 TET2 TP53

Column: 41588_2025_2405_MOESM4_ESM.xlsx-S2_mutation_list-Unnamed_7
Genes (14): ASXL1 BCOR BRAF CBL DNMT3A JAK2 KRAS MPL PPM1D RAD21 SF3B1 SRSF2 TET2 TP53

Column: 41588_2025_2405_MOESM4_ESM.xlsx-S9_SVs-Unnamed_8
Genes (29): ABRAXAS2 AGBL1 COL25A1 CSGALNACT2 DPP10 GPA33 GPATCH8 ITLN1 KCNIP1 LPIN1 MYBPHL NBAS NIPSNAP2 PLXDC2 POTEA PPP3CA PTPN4 PTPRN2 RARB SLC27A6 SMYD1 SPAG16 TMEM178B TMEM229B TRABD2B VPS13B XPNPEP2 ZEB1 ZNF664-RFLNA

Column: 41588_2025_2405_MOESM4_ESM.xlsx-S9_SVs-Unnamed_9
Genes (26): ABRAXAS2 AGBL1 CADPS2 COL25A1 DMD GPA33 GPATCH8 ITLN1 KCNIP1 MCF2L2 NBAS NIPSNAP2 OTUD7A PARD3B PLXDC2 POTEA PPP3CA PTPRN2 SET SLC27A6 SMYD1 TMEM178B TRABD2B VPS13B XPNPEP2 ZEB1
